Paper: PMC13516016
Gene lists read by software from the paper's tables and supplementary files (Rummagene). Names were converted to human gene symbols, whatever the organism studied; row order is not kept.

Column: Table1.xlsx-Table_S3-Unnamed_3
Genes (1035): MBD3, GTF2I, MINK1, LZTR1, FBN1, PRKD2, NR4A2, PRODH, WNT1, CHD2, PTPRT, ATP1A1, PDK2, SYNGAP1, SETDB1, VDR, KMT5B, BRSK2, NR3C2, SETD5, SYBU, UNC80, GNAI1, MSR1, ST7, H2BC11, MED13, MIB1, GRK4, HNRNPU, KMT2E, ITSN1, CARD11, ALG6, CPSF7, ABCE1, GSTM1, NAV3, CCIN, DOCK1, EP400, SMAD4, SLC25A39, TECTA, NCOR1, SLC1A2, AGO1, NTNG1, NRXN2, CHD7, GNB2, MBD4, SLC6A4, APH1A, HYDIN, KATNAL1, BIRC6, DCC, MACF1, DDHD2, KIZ, CYFIP1, TRAF7, TNRC6B, NCKAP1, ALDH1L1, SLC6A3, GALNT2, DLX3, DLL1, MBOAT7, CD276, KDM2B, VEZF1, PIK3CG, SUPT16H, PRKD1, SLC7A5, KCND3, DENR, ARHGEF2, HLA-DRB1, TET2, TSPAN17, IMMP2L, NFIA, HDAC4, NIPA2, DAGLA, SYT17, GABRG2, ADSS2, TSHZ3, DPP3, CACNA1C, PON1, PTDSS1, LEO1, TERB2, ABCA10, CDH13, JARID2, DMXL2, ARHGAP5, SLC4A10, NIPBL, ELAVL2, IGF1, PHF12, DNAH3, ADK, PRR12, BRINP3, MYCBP2, MARK1, KCNQ3, NR2F1, PIK3R2, PTPN4, MYO5A, FHIT, TTI2, EEF1A2, LAMA1, DDC, GGNBP2, KCND2, NRXN1, NXF1, SYNJ1, PTBP2, DMWD, UBN2, PXDN, NTRK2, PLAUR, SPRY2, SDC2, HLA-A, CHRNA7, KCNJ15, GRID1, DPYD, KDM5A, KDM4C, EHMT1, WDFY3, RGS7, SHANK1, CHD8, MCPH1, CX3CR1, SETD1B, MUC12, NSD1, ADORA2A, YY1, SEMA5A, SYN2, ZBTB21, CCSER1, PHRF1, EXT1, PTK7, MAST3, EPHB2, PTGS2, PAX5, CSNK2B, ZFYVE26, SYNE1, GIGYF2, DLG1, SH3RF3, CACNA1A, ASPM, CACNA1G, IRF2BPL, MYT1L, GPR37, PPP2R5D, PPP2CA, PTEN, BACE1, GNB1L, SNAP25, MYH10, ZBTB20, CADM2, NUAK1, TNS2, ZNF385B, MACROD2, PCLO, ZC3H11A, SCGN, UBR1, LRFN5, SHANK3, PHF7, PABPC1, GRID2IP, CPT2, CHRNB3, GPC5, ATP2B1, GALNT13, TLE3, CAPN12, KDM4B, DPYSL3, ADNP, DOCK4, DAPP1, SAMD11, MYH4, CUL7, KATNAL2, MTF1, TPO, NACC1, ADRB2, CADPS, HLA-B, TANC2, ARHGEF10, DEPDC5, RIMS2, SRGAP3, NPFFR2, SCN4A, PHF3, RAD21L1, CEP41, HECTD4, MBD6, UBE3C, IKZF1, VIL1, PCDHA1, TUBGCP5, PRKDC, INTS1, RNF135, OTUD7A, SMARCA2, SASH1, GLO1, ACTL6B, DHX30, OR1C1, NBEA, SND1, GABRA4, DYNC1H1, FABP4, VPS13B, ASTN2, UNC79, CNTNAP2, MTOR, BRCA2, RAB11FIP5, KAT2B, CDK8, GALNT14, FGA, TAOK1, UBE2H, MYO1E, TSLIG3C, CNTN3, GALNT10, TRIM8, EXOC6, BICDL1, DLG2, PCDH10, DLX6, HTR1B, TMEM134, RFX4, NTRK3, DYDC2, DNMT3A, CNTNAP3, HNRNPF, TRAPPC2L, PRR14L, HOMER1, CADPS2, ILF2, AHI1, CACNA1D, KPTN, NOVA2, CTTNBP2, ADGRL1, CDH2, CREBBP, EIF4E, GPR85, CTR9, CASZ1, PCM1, PPP5C, ZNF548, MAP1A, DEAF1, TFB2M, ZMYM2, PPP1R9B, NINL, OTX1, CADM1, KHDRBS2, TRPM3, GABRB2, CNTN4, SLC35G1, SETBP1, HCN1, MED13L, ZNF774, THRA, CHAMP1, CACNA2D3, TRPM1, NFIX, FBXL13, PLPPR4, PRUNE2, ADCY3, KMT2C, TERF2, CHST2, CDK13, RASSF5, FABP5, CACNA1B, SYNCRIP, PCDH15, MEF2C, FRG1, ITPR1, TM9SF4, RFX7, SLC27A4, NAV2, AP2M1, H4C5, ARHGAP32, PSD3, VWA7, KDM1B, TDO2, SLC23A1, PITX1, KDM6B, CNTN6, ZBTB16, SCAF4, POLR2A, MEGF11, TSHZ1, HERC2, CMPK2, DLGAP2, TOP2B, CCNG1, SPTBN1, SETDB2, ZNF559, PER2, CTCF, INPP1, KIAA1586, SNTG2, MNT, NFE2L3, TAF4, PER1, FOXP2, KDM5B, RBFOX1, LHX2, PAK2, PLCB1, RPH3A, STYK1, AGBL4, WWOX, GPD2, TSC2, GPHN, POGZ, PREX1, SCN8A, SOD1, G3BP2, TBL1XR1, RAD21, NRXN3, USH2A, PRKAR1B, ATP10A, NRCAM, NLGN1, SERPINE1, SATB2, ZNF804A, MLANA, HLA-G, MFRP, CSMD1, MSL2, HMGN1, TCF20, ACTB, EGR3, NAALADL2, GRIA2, JMJD1C, KIAA0232, PSMD11, CSDE1, DIPK2A, TCF4, GRIK4, SGSM3, RAB2A, NCKAP5, CAMK2A, MEMO1, GBE1, SLC6A1, ASH1L, SRSF11, ANKRD17, ERMN, FCRL6, SPAST, FXN, HTR3C, GRIN2B, MED23, YWHAG, AMPD1, SOS2, GRIP1, CCDC88C, KCNQ2, DRD1, ASB14, LRBA, GABRB3, SLC29A4, ITGA8, KLF16, TEK, CELF6, DIP2A, PTPN11, SLFN5, CDH11, PBX1, GRID2, SNX5, NRP2, RFX3, CLIP2, MRTFB, HECW2, KDM3A, CORO1A, SLC22A15, VAMP2, MAPK3, XPC, NEO1, MBD5, PARD3B, PRKCB, GIGYF1, SCN2A, C15orf62, DYDC1, GRIN1, CAMK2B, RNF38, AHDC1, PNPLA7, DLGAP3, UNC13A, PTPRC, KIF1A, HDLBP, DPYSL2, TGM1, ANP32A, USP30, GABRG3, CHD9, COL28A1, HSD11B1, STK39, CACNA2D1, LMTK3, ST8SIA2, ECPAS, CNTNAP5, TCF7L2, CAMK4, HERC1, NCOA1, AVPR1B, LRFN2, LEP, CSNK2A1, ZNF292, FAN1, GATM, P4HA2, CEP290, SCAF1, CHD3, RPS6KA2, SKI, TRIO, DYRK1A, NTRK1, TBC1D23, CACNA1H, PDCD1, CPEB4, KCTD13, VPS54, ICA1, AKAP9, DIP2C, MAPK8IP1, DIXDC1, PRKCA, TBX1, EXOC3, WDR26, AGAP1, RIMS1, DOCK8, SAE1, PCCB, GFAP, HS3ST5, NDUFA5, POLR3A, OXTR, TBCEL, PPP1R1B, SRCAP, GRIA1, FRK, MYO5C, KIF14, GUCY1A2, CIB2, MSX2, CUL3, EFR3A, ASXL3, RIT2, LZTS2, YTHDC2, CYLC2, AGO3, FOXP1, TRIM23, KIF5C, KLHL20, ATP1A3, DLGAP1, HIVEP3, CDH10, LILRB2, AUTS2, KNG1, AHNAK, CA6, GRIK5, EPPK1, MKX, GRIK2, STAG1, EP300, ZNF713, ARF3, PLEKHA8, SIN3A, ELP2, TBC1D31, WAC, GALNT8, DSCAM, TRAPPC9, PDZD8, AGAP5, PPFIA1, CHRM3, SLC22A9, NF1, HLA-DPB1, NUP133, ACY1, PRPF39, KIF13B, NUDCD2, CTNNB1, SHANK2, AZGP1, FBXO11, CTNNA3, ARHGAP11B, BCL11A, PHLPP1, ROBO2, NIPA1, POT1, TNPO3, ERBIN, ABL2, TRRAP, AP2S1, BTRC, CACNA1E, IQGAP3, NPAS2, SRSF1, SRPRA, GRIK3, TRIP12, EIF3G, ABCA13, PDE1C, EXOC6B, SIN3B, OR2M4, ASAP2, CDH22, CACNB2, SYT1, MYLK, SET, ELP4, PHF14, CBX1, NTNG2, IL1R2, CCT4, OR52M1, XRCC6, NCAPH2, CUX2, SETD2, RSRC1, WDR5, NSMCE3, KAT6B, GAS2, RAPGEF4, ENPP1, UPF2, MUC4, BBS4, PCCA, ACHE, TAF1C, MYO16, USP45, SLC35B1, ATP2B2, PAK1, ZBTB7A, CTNNA2, CNR1, CUX1, SETD1A, ESRRB, NUP155, PLXNA4, ALDH5A1, RHEB, TTN, FBXO33, NEGR1, TET3, GRM7, LRP2, MEIS2, CELF2, SCP2, SMURF1, TSPAN4, SOX6, CHD1, FEZF2, CERT1, TRIM33, DST, CECR2, DUSP15, KCNA2, RNF25, CLTCL1, SCN1A, NSD2, DISC1, TRPM6, KCNK7, WASF1, PHF21A, SBF1, ABAT, ACTN4, PCDH9, CSMD3, BCKDK, TBC1D5, DPP4, CEP135, KDM3B, LIN7B, THBS1, BTAF1, CMIP, WDFY4, SLITRK5, MSANTD2, DVL3, SSRP1, EIF4G1, CLASP1, KCNH5, TSC1, SNX14, SLC1A1, EPHB1, FBRSL1, DHCR7, SON, LEMD3, CPZ, STXBP1, XPO1, ZNF517, ANK2, ARNT2, SLC25A27, DLX2, PIK3CA, SMARCC2, SGSH, KANK1, BRAF, CNOT3, UBAP2L, TM4SF20, MDGA2, POMGNT1, HIVEP2, P2RX5, TSPOAP1, SIK1, FGF14, KCNC1, LAMB1, ZWILCH, CASKIN1, STXBP5, GNAS, TBCK, METTL26, HEPACAM, PACS1, ADCY5, PLCD4, RAI1, GRIN2A, KCNS3, KCNMA1, YWHAE, KCNB1, VASH1, NLGN2, HNRNPK, CSNK1G1, SLCO1B3, CNOT1, MARK2, PHB1, FOXG1, ZMIZ1, YEATS2, MYOCD, SMARCA4, CGNL1, KDM2A, MTHFR, ALDH1A3, PRKN, PACS2, TAOK2, APBA2, DNER, ESR2, CDH8, CTNND2, GPC6, KRT26, FGFR1, RORA, MAGEL2, ITGB3, EN2, NKX2-2, SMG6, UNC5D, TAF6, USP7, LMX1B, AGO4, CCNK, SH3RF1, CYP11B1, GLIS1, AGAP2, KRR1, CELF4, DNAH17, SYCE1, ZSWIM6, HTR3A, DRD3, MBD1, CAT, DNAH10, CAPRIN1, OXT, OR2T10, TM4SF19, ZC3H4, SCFD2, NAA15, RUNX1T1, PATJ, MSRA, MTSS2, HNRNPD, LNPK, MAP1B, KANSL1, LDLR, REEP3, EBF3, SLC38A10, PC, TNRC6C, MYO9B, PAFAH1B2, RELN, AMT, SPEN, EMSY, CDON, RERE, PPP3CA, PLXNB1, BAZ2B, SPP2, TOP3B, RALA, MAP4K4, RBBP5, ZMYND11, DHX9, CHKB, PPP2R1B, YWHAZ, LRRC1, ANK3, HOXA1, ADORA3, PAPOLG, ADSL, RORB, PAX6, CHMP1A, UBE3A, PRPF8, DOLK, ETFB, BRD4, SLC9A9, SLC25A12, ZNF827, BST1, ANKRD11, GRM5, SMC3, MCM4, PHF2, PSMD12, ZNF18, PRICKLE1, C12orf57, SCN9A, KAT6A, H4C11, MED12L, CNGB3, SPARCL1, BAIAP2L1, TBR1, LRRC4C, PRICKLE2, ERG, TLK2, ELOVL2, HACE1, ANXA1, CD38, POU3F3, DGKI, TMEM39B, PDE3B, EPHA1, PTPRB, PAH, ELAVL3, SNCAIP, RALGAPB, KLF7, POLA2, ZMYND8, ARID2, PLN, QRICH1, SRRM2, DDX23, ACE, PEX7, FAT1, MAPT, STX1A, AVPR1A, ATP6V0A2, AGMO, SLC24A2, HNRNPR, GDA, DLG4, AGO2, PEBP4, DPP10, PHIP, CDC42BPB, CACNB1, HNRNPUL2, WWP1, SORCS3, ANKS1B, BICRA, RAB43, UBR5, RIMS3, CLN8, RANBP17, SATB1, KCNJ10, SF3B1, SENP1, CACNA1I, PYHIN1, MYH9, CAMTA2, ZNF462, DRD2, EPC2, HRAS, KIRREL3, RAC1, SLC45A1, ABCA7, MAP4K1, ZNF626, DPP6, NR1D1, CCDC91, TRPC6, UIMC1, KMT2A, SLC7A7, APBB1, SEZ6L2, DMPK, MCM6, TRAPPC6B, LDB1, BCAS1, CACNG2, NXPH1, CNTNAP4, KCNC2, CDH9, CDK19, POMT1, CNTN5, EXOC5, CIC, CC2D1A, FBXO40, ARID1B, PPM1D, ZBTB18, GRB10, NFIB, CYP27A1, PSMD6, RBM27, SLC12A5, LRP1, INTS6, MEGF10, CDK5RAP2, USP15, SOX5, GABBR2

Column: Table1.xlsx-Table_S7-Supplementary_Table_S7_Autism-associated_SFARI_genes_that_were_significant_for_females
Genes (159): WNK3, HIVEP3, UBR1, BRINP3, NSD1, ANKRD17, RBBP5, OCRL, ASH1L, MEIS2, KDM4C, DPYD, PRPF39, CSMD1, CDKL5, NAV3, CADPS2, ELOVL2, ARHGEF9, LAS1L, CLCN4, HOMER1, TRPC5, GABRG3, MSL2, RHEB, UPF3B, SLC7A7, HERC2, TAF1, AFF2, DPP3, CDH2, CASK, TRRAP, DMD, PIK3CG, USH2A, GRB10, GRM7, ATRX, PHF8, DLG4, BCORL1, DCC, NRXN3, PPFIA1, NCKAP1, HUWE1, MTOR, FOXP2, HDAC8, PCDH19, RFX3, RPS6KA3, RNF38, SRGAP3, STX1A, CARD11, TRPM3, PPM1D, GRIN2B, CHD1, DHX30, KDM6A, TERF2, TSPAN7, POGZ, DPP10, RALGAPB, ADK, PCCB, KATNAL1, CNKSR2, EP400, TBL1X, TNRC6C, BRWD3, CACNA1A, LEMD3, USP7, SLC9A6, CHM, YTHDC2, ZNF385B, PCDH15, HECTD4, PRKCB, ITPR1, IL1RAPL1, SASH1, RLIM, QRICH1, VPS54, BBS4, USP9X, UBAP2L, PHF3, IL1RAPL2, DYNC1H1, PDE3B, DPYSL3, MAOA, RSRC1, SETD1A, SRCAP, UNC79, WDFY3, ZNF292, SLC1A1, BAIAP2L1, HERC1, HLA-G, RPL10, PSMD11, TFE3, MAOB, SLC22A15, SLC45A1, TRIP12, NBEA, KMT2C, KDM3A, LEO1, NTNG1, BRAF, RAI1, HNRNPH2, TBL1XR1, PCDH11X, PTPN11, FGF13, KAT6B, OPHN1, NAV2, STAG1, SLC1A2, SAE1, SOX6, ATP2B1, CHRNA7, CUX2, MECP2, SYNGAP1, FRMPD4, XRCC6, PRR14L, MYCBP2, ZNF711, GABRA3, KIRREL3, GRIN2A, ARHGEF2, CCNK, UNC5D, GPD2, FAT1, SMG6, NLGN4X

Column: Table1.xlsx-Table_S8-Supplementary_Table_S8_Autism-associated_SFARI_genes_that_were_significant_for_males
Genes (579): PABPC1, CREBBP, SF3B1, BRINP3, AHDC1, SHANK1, PCCB, SORCS3, CCDC91, STK39, CDH11, ABCA13, PRPF39, DOCK1, QRICH1, DLG2, MAP1B, RIMS3, KNG1, ZNF711, ATP2B1, MARK1, ABL2, RASSF5, NIPBL, SLC25A27, LAMA1, SEZ6L2, GPD2, CDC42BPB, PDE3B, RFX7, MEMO1, PACS1, DLG1, ZNF385B, SETD1A, DMD, HERC2, DHCR7, MCM6, SIN3B, PCLO, PTPRT, BACE1, PCDH15, ARNT2, CHST2, UIMC1, NEO1, GAS2, KAT6A, SCFD2, TRIM33, CSMD3, ZSWIM6, SRSF11, CHD7, MAP1A, DNAH10, DGKI, PTPN11, UBR5, SLC7A7, GALNT13, HIVEP3, ARID1B, DPP10, ZMYND8, SDC2, MAPK3, MSRA, CNTNAP5, TSHZ3, CHRNA7, KDM5C, BCORL1, ROBO2, OTUD7A, DDC, OCRL, ARHGAP5, RHEB, FOXP1, TCF4, MCM4, HECTD4, EIF4E, SCN9A, PSD3, BAZ2B, CAPN12, RUNX1T1, CADM1, KLHL20, POLR3A, UBAP2L, SETD1B, SYNE1, IGF1, ST8SIA2, PRKDC, IMMP2L, RAI1, CUX1, GTF2I, MAOA, RALA, SIN3A, DLGAP1, GALNT10, ESR2, PTEN, GRIN2A, NEGR1, MSL2, CCNG1, GRIK2, CASK, NTNG1, KDM2B, DPP4, NR3C2, KCNB1, GRIA1, CNTN3, KCNH5, KHDRBS2, UNC5D, RORA, PIK3CG, SETDB2, NXF1, PDE1C, EPC2, KCNMA1, GPC6, CTNNA3, KANK1, GABRA3, CACNA1B, TFE3, ACY1, NUP133, DOCK8, DYDC2, GABRG3, TRPM3, CNKSR2, TAOK2, DSCAM, TAF1, GRM7, MTF1, CHD2, PTPRB, VIL1, ARID2, GNAS, G3BP2, RBM27, ITPR1, HCN1, FRMPD4, NUP155, TNPO3, PNPLA7, CDH9, DPYSL3, DENR, CTTNBP2, NRCAM, CMIP, CDH22, GIGYF1, LRP2, SLC24A2, KDM5A, FAN1, FBXL13, GRIK5, SLC1A1, PRKCA, NFIX, AGO3, LAS1L, CTNNA2, KRR1, GABRA4, CCNK, FGF14, CDK8, TSPAN17, WASF1, ACTN4, PSMD12, FRK, ITSN1, ZNF804A, KATNAL1, LAMB1, DEAF1, PEBP4, ANK3, CDH2, SLC38A10, SND1, AFF2, NLGN1, TBC1D31, ADK, MYO5A, GPC5, BAIAP2L1, BRD4, KCTD13, PCDHA1, TRPM6, PPFIA1, PSMD11, GGNBP2, CUX2, MYH10, CHAMP1, SLC22A9, MED13L, BRAF, GRID2, SLC4A10, RSRC1, MYCBP2, LEMD3, PHIP, AUTS2, MEIS2, FHIT, SOX6, ARHGAP32, GPC4, FOXP2, CNTN5, ANKRD17, KDM1B, AHI1, SOD1, ELP4, CNTNAP4, HLA-A, MAP4K4, GUCY1A2, NCKAP1, SH3RF1, DIP2A, ERG, AP1S2, GRIP1, CHRM3, HDAC8, APBB1, SYT17, RNF135, GALNT14, BTRC, BTAF1, LRRC1, PRKD1, MUC12, CAPRIN1, CACNA2D1, GNB1L, NLGN4X, CSNK1G1, TNRC6C, KIRREL3, EPHB1, RALGAPB, SRGAP3, PHLPP1, LRFN5, NUDCD2, CLCN4, AGO2, ZNF292, PYHIN1, DYRK1A, SYT1, MCPH1, KDM2A, SLC9A6, PACS2, SHANK3, UNC13A, WDFY3, SCN2A, CEP135, NTNG2, EP400, CNOT1, KMT2C, BCL11A, RNF38, MED13, CAMK4, CACNG2, ZNF827, POT1, SMURF1, DPP3, PAPOLG, YWHAG, IL1RAPL1, RANBP17, CADPS, ZC3H4, SH3RF3, HNRNPH2, CADPS2, TRIP12, VEZF1, ZBTB20, EP300, PCCA, TRRAP, CHM, MIB1, CACNA1C, RBFOX1, AMT, RAD21, MYH9, PAFAH1B2, CACNA2D3, MYO16, LIN7B, ARF3, RERE, NCAPH2, CDK13, UBN2, ATRX, MACROD2, DMWD, ANKS1B, KIAA0232, SRRM2, ENPP1, SETBP1, GRIA2, APBA2, ESRRB, NPAS2, KIF5C, CYP27A1, WDFY4, ST7, TERF2, TRPC5, HNRNPR, PTK7, NR4A2, MBD4, PLCB1, CLTCL1, PCDH9, BRWD3, ARHGEF2, TSPAN7, FMR1, RNF25, EHMT1, RIMS1, WNK3, CSNK1E, PHF8, ASTN2, ZWILCH, NF1, SLC7A5, RGS7, DNMT3A, RELN, GRID2IP, KCNC2, WAC, KIF14, DLGAP3, CBX1, STXBP1, MED12L, PPM1D, MUC4, KLF7, ASXL3, MYOCD, CADM2, FGF13, CACNB2, AGAP1, TRPM1, CAMK2B, AGBL4, SASH1, DYDC1, CPSF7, AGMO, NRXN1, KDM3A, SCN8A, SCP2, PTPN4, CDK5RAP2, GPR85, UBR1, IL1RAPL2, DRD3, CDK19, TBC1D5, CACNA1I, MYLK, ASH1L, POGZ, ZMYND11, YY1, NAA15, NCOA1, CHD1, GABRB3, DPYSL2, SATB2, GRIN2B, GABRG2, TRPC6, SNX14, DST, RPL10, RPS6KA3, PRPF8, CDKL5, SAE1, MBD3, SETDB1, TFB2M, SLITRK2, TAOK1, ATP2B2, GALNT8, KIF13B, PEX7, SPTBN1, GRIK3, SCN1A, AHNAK, TAF6, AGO4, CLIP2, TRIM23, DPYD, CNTNAP2, CUL3, SLC25A12, DHX9, MYO9B, TCF20, EFR3A, NCOR1, XPO1, GIGYF2, TNRC6B, TSHZ1, SOX5, CSMD1, FBXO11, STXBP5, SLC45A1, TMEM39B, JMJD1C, USP30, MDGA2, CTNND2, MARK2, SYNCRIP, DIXDC1, TLK2, GRIK4, KDM5B, MTOR, SEMA5A, TET2, HECW2, PTBP2, YEATS2, SCAF4, CSNK2B, CTCF, FXN, CGNL1, ZNF626, TTI2, USP15, GRID1, MAOB, BCAS1, DOCK4, RAB43, CCSER1, SETD2, STX1A, SMARCC2, NRXN3, CSNK2A1, USP45, CELF4, KDM3B, KATNAL2, PLCD4, LDLR, THBS1, USH2A, SLC9A9, TLE3, SLC1A2, KAT2B, PIK3CA, FBXO40, PRUNE2, TANC2, MECP2, POLA2, CDON, STAG1, CDH13, CCDC88C, AGO1, TBC1D23, REEP3, PRICKLE1, FABP4, ZBTB16, DAGLA, ZMYM3, PHF3, PC, DNAH3, PRR14L, SYAP1, DHX30, CLASP1, EIF4G1, SON, PARD3B, MED23, NFIA, NBEA, CELF6, TOP2B, PIK3R2, SRCAP, NPFFR2, ARHGEF9, CACNA1A, PHF7, CYFIP1, PBX1, MSR1, KAT6B, ARHGAP11B, DYNC1H1, WWP1, VWA7, KMT2A, NDUFA5, ABCE1, BIRC6, PHF21A, HDLBP, TRAPPC9, VPS54, LRBA, CPEB4
